Paper: PMC2962631
Gene lists read by software from the paper's tables and supplementary files (Rummagene). Names were converted to human gene symbols, whatever the organism studied; row order is not kept.

Column: pone.0013558.s004.doc-0-Gene_symbol; pone.0013558.s004.doc-0-Accession_no_2
Caption: regulated and 61 genes were up regulated through direct or indirect interaction with miR-34a (**Table S4**)  miR-34a regulated genes related to cell growth and cell death.(0.11 MB DOC)  Click here for additional data file
Genes (56): APOL2, ATP6AP1, BBC3, BMPR2, CCN1, CCN2, CD59, CDKN1A, CLIC4, CLU, CUL4B, CUL7, DNAJB6, ERCC2, FRAS1, HBP1, HCCS, HEXIM1, IFI6, IFITM1, IFT88, IGFBP6, IKBIP, IP6K2, KIF3A, KLF9, LIG4, LMLN, MAFF, MAPK8, MMP14, NFYA, NPAS1, NPTN, PLK3, PPP2R1B, RHOQ, RNF14, RSPH1, SAMD4A, SDCBP2, SERTAD2, SESN1, SHC1, SLC12A4, SOX9, STAT1, STAT3, TAGLN, TFPI, TGM2, TNFRSF10B, TNFRSF10D, TNFSF9, VWA5A, XPC

Column: pone.0013558.s002.doc-0-Gene_symbol
Caption: the five clusters, we found 153 genes related to cell growth and cell death (**Table S2**)  miR-181b regulated genes related to cell growth and cell death.(0.14 MB DOC)  Click here for additional data file
Genes (86): ACTN2, ACTR1A, ANAPC10, ANPEP, BABAM2, BAG2, BLM, CALR, CAV1, CCNK, CCNY, CETN2, CLIC4, CNP, CREB1, CRIP2, CSRP2, CTCF, CUL4A, DCLK1, DCTN3, DDB1, DIDO1, DNAJA3, DST, EDARADD, EDF1, EIF2AK2, EMP3, FOXK1, GNAI2, GTF2H1, HDGFL3, HELLS, HMG20B, HMGB1, HSD17B4, IFI16, IGFBP7, ILF3, INA, KRAS, KRT14, LGALS1, LIG3, MAD1L1, MAD2L1, MAP1B, MBNL1, MBNL3, MCM2, MCM3, MCM5, MCM6, MCM7, MYO18A, NDUFS3, NFKB1, NME1, NME3, NRAS, NUMA1, PAWR, PAX6, PDAP1, PDLIM7, PHB1, PPL, PTRH2, RBBP7, SF1, SIX1, SMARCA2, SMARCD3, SP3, SPIN1, SPIN2A, SSR1, TAF1, TGFBI, THY1, TIA1, TUBB4B, UPF1, VEZF1, ZC3HC1

Column: pone.0013558.s002.doc-0-Gene_symbol_1
Genes (67): AATF, AKAP8, ANXA1, AURKB, AURKC, BMI1, BST2, CBFB, CCNB1, CCT4, CDK2, CDK9, CDKN2A, CSE1L, CUL1, CUL2, CYCS, EEF1A2, EFHD1, FSCN1, GTPBP4, HK2, HNRNPAB, HSPB1, HSPD1, KIF23, KRT2, MAD2L2, MCTS1, MKI67, NLE1, NOLC1, NPM1, PCNA, PES1, PHLDA2, PLK1, PPP2R1A, PRDX1, PSMC5, PSMD13, PSMD2, PSMD8, RACGAP1, RCC2, RIF1, RUVBL1, S100A4, S100A6, SART1, SETX, SKP1, SKP2, SMC4, SNU13, SON, SQSTM1, TADA3, TOP1, TOP2A, TPT1, TWIST1, TXNL1, UBE2M, UHRF2, VDAC1, ZEB1
